Gene lists read by software from the paper's tables and supplementary files (Rummagene). Names were converted to human gene symbols, whatever the organism studied; row order is not kept.

Genes (18): C1QBP, DGUOK, DNA2, GMPR, LIG3, MGME1, OPA1, POLG, POLG2, RNASEH1, RRM1, RRM2B, SLC25A4, SPG7, TK2, TOP3A, TWNK, TYMP
Column: v1.xml-Table_2_2-Gene

Paper: PMC10440731
